Paper: PMC11003171
Gene lists read by software from the paper's tables and supplementary files (Rummagene). Names were converted to human gene symbols, whatever the organism studied; row order is not kept.

Column: 13059_2024_3226_MOESM1_ESM.pdf-4-TF_family
Genes (13): CXXC5, GDF15, HNF4A, JUND, NEDD4L, NME1, ROCK2, SMAD3, SMAD4, SOAT1, TRIM63, ULK1, WWOX

Column: 13059_2024_3226_MOESM1_ESM.pdf-4-TF
Genes (15): CEBPB, GATA1, GATA2, GATA3, GATA4, IRF1, IRF2, IRF3, LAPTM5, LIN28A, MSL2, SMAD1, STAT1, STAT3, TRIB3

Column: 13059_2024_3226_MOESM1_ESM.pdf-4-Gene
Genes (40): ABCC3, ADAM12, ANXA4, ATP2B4, AUTS2, B2M, BTN3A1, CHD7, CRTC3, CUX1, CXCL2, EGFR, EPAS1, ETS2, FOS, FOSL2, FOXO3, GATA2, GOLPH3, GPR108, HNF4A, IL1R1, IL24, IQGAP1, IRF1, IRF9, KDM6B, KLF6, LAPTM5, LYL1, NEDD4L, NRL, PBX1, RNF5, RUNX2, SLC9A8, SPAG9, TRAF2, YAP1, ZNF462
